Paper: PMC5366806
Gene lists read by software from the paper's tables and supplementary files (Rummagene). Names were converted to human gene symbols, whatever the organism studied; row order is not kept.

Column: srep42775-s2.csv--Human_Coding
Caption: Supplementary Dataset 1
Genes (438): PTPRE, TRPC7, BMP5, TENT5C, WWC1, ENO4, PHC2, BARX2, TP73, WASHC5, FBXO32, ITSN2, MEIS2, TSHZ2, EYA1, HOXC10, PLCH1, SLC12A1, FGF19, PRX, GABRA6, KLHL29, CORO2A, DYNC1I1, MIER3, ZBTB20, FGF10, SLC35B4, NOS3, DYSF, GRIK2, HAS2, STK4, XPNPEP3, ADAMTSL1, BCOR, NTNG2, WDFY3, OPCML, PIGQ, NOL4, CLPB, CTIF, LARGE1, KSR2, AJAP1, PLXNA2, COMTD1, BRWD1, FSTL4, ADAMTS19, BRINP3, KREMEN2, KANK4, ZNF385B, TANK, HKDC1, CCDC190, PAPPA, APOA4, SYT13, FRS3, TMEM26, GALNT2, ARHGAP24, AKAP13, HOATZ, ERC2, RANBP17, PPP2R2B, FOXP1, CALHM6, PDE7B, RASGRF2, MARCHF1, NFIC, ERCC8, ZNRF1, SLC1A2, SIM1, SVEP1, P4HA2, WIPF1, LSR, SMG6, CMSS1, ASB15, CLVS1, ALPK2, CDH4, ASRGL1, RPAP2, SPATA17, NUP214, FHIT, IL34, PARVA, PHKA1, PITRM1, MLEC, BNC2, ADI1, LRP11, STEAP4, ITGA8, E2F8, SREK1, TAL1, GRPEL2, MACROD1, DLX6, PNOC, IQUB, SPATA9, OSBPL7, PPP1R3B, MID1IP1, ELF2, STX17, ABCA12, ADIPOQ, HEATR5A, MATN3, CRISPLD1, USH2A, COX10, PEAK1, BDNF, WDR25, EPS8L3, EXOSC10, MYCL, SCFD2, PNISR, OSTN, TCF7, SOX12, PDZD2, HHIPL1, PTGDS, RASGRP2, SLC9A9, DOCK4, PSD3, HIF1A, SORBS3, RAB40C, BIRC6, PPARGC1A, FOXB1, DUSP19, CHN1, BCL3, FBP2, INTS6L, PRKRA, FNDC3A, PTPRJ, TCF7L1, GBE1, BCL2, PDZRN4, NEGR1, LMX1A, SLC25A21, RREB1, DIAPH3, FARP1, FLVCR2, LNX1, BEND7, SLIT3, RERG, NEK11, TONSL, SSPN, CLYBL, STK39, PDE11A, RNF220, TENM2, CFAP65, DNAH9, TTC7A, SV2C, LRMDA, EXT1, GAD1, BCAS1, EXO5, DOCK1, FBN1, EGFR, GRHL2, UBAC2, FMN1, NRG2, ZFAT, TET1, STK3, GPAT3, IKZF1, ITGA6, BZW2, ARHGAP15, NRG3, LRRTM4, KANSL1L, ZNF496, KIF13B, FAM117A, SND1, MCM3AP, LARS1, SLC39A12, SHROOM3, DGKB, TCF7L2, MORC1, HRH1, PPIL2, CAPS2, PDE3A, ADCY8, OLIG2, CARS1, DLX1, NRG1, SLC32A1, TUB, GMDS, HNF4A, ARSJ, NKX2-2, PAXBP1, LRATD2, NPHS1, GPR61, SAMSN1, ADAM7, SLC25A25, CTTNBP2, HIC2, RHBDF2, GRTP1, MKLN1, IKZF4, ARHGAP26, FAT1, CACNA1C, NDP, VAT1L, EHBP1, MIP, DLGAP4, OSBP, UNC45B, CLSTN3, EPB41L1, CAVIN2, PAK5, TM4SF1, CYP4X1, KCTD16, SHISA6, PARD3B, CWC27, RGL1, SORL1, VSIG8, ENOX2, SLIT2, OLIG1, HSD17B12, KIRREL3, ARHGAP6, PLEKHA7, ABCC9, PRDM6, PATL1, CAMTA1, SLC26A4, PITPNC1, CADM2, RFTN2, ATP5PO, ASB6, PCDH7, WWTR1, CACNA2D2, TES, RGS6, SLC35F1, SNX16, SCLY, MTOR, RUNX1, KCNQ5, PTPRT, CDRT4, CATIP, HS6ST3, PAQR7, SUN2, TEX12, AMMECR1L, CREG2, ABCA9, HHIP, DYRK3, B3GALT1, GLIS3, PRDM16, NFIB, NECTIN4, SFRP2, FAM184B, FAM184A, SKAP1, CCN2, TENM3, PHACTR2, TRIM14, PLCE1, INPP4B, OVOL2, SLC24A3, MMP16, CARD11, SMPDL3B, TOX, ATL3, HOXA3, UNC5C, LRP1, GLRA1, ELK3, KLHL1, WNT11, HMGA2, WWOX, EDRF1, SLC28A3, DNM3, DNAH8, MCC, VPS28, PROX1, PLEKHG3, ADAMTS2, PKNOX2, LAMA2, APP, PNPLA1, NRP2, KLHL42, SNTG2, LYPD3, MAP3K13, SUV39H1, SUGCT, TTC22, TTN, ATP13A2, ETV6, LAMA4, ST18, TSPEAR, SLC41A3, PHOX2B, DAAM2, TMCC3, NKAIN3, RUNX2, LRRC38, EGFLAM, SLC18A2, ZIC4, COL18A1, DPP4, CDH6, DYNLT5, MDN1, CDC14A, LSM1, TIFAB, CACNB4, ACVR2A, FAM221A, NDFIP2, PTPRM, PDZRN3, KCND3, VPS13D, BAZ2B, ECE1, CTCFL, RORA, CNIH3, ASTN1, ODF2, STAG2, SLC1A7, NRXN3, NPAS3, CLEC12B, ERCC6, RIC1, KLHL38, EVX1, FMO2, DACH2, HTR1B, C5orf34, LDB2, SYT15, C1QTNF6, THADA, CNTN4, SLC16A12, HOOK1, HBS1L, SGO1, RSF1, GCNT2, ITPR1, BAIAP2L1, MELTF, SYNPR, EPC1, RMDN2, POU6F2, ARHGEF3, ID4, PITPNM2, NUCKS1, PLD5, HES7

Column: srep42775-s4.csv--GeneID
Caption: Supplementary Dataset 3
Genes (1756): GMPPA, AKAP3, WDFY3, AIG1, NALCN, SET, R3HDML, CHIA, NOL10, PKHD1, RPL22, CAPS2, PPFIBP2, KCNK12, MTNR1A, ARHGAP22, RIPOR2, EDIL3, MATN3, ERI3, HOXB4, NALF1, RUNX3, SPATA9, TTLL7, ARHGAP36, FBXL13, CACNB2, AFF2, CCZ1B, CCDC157, ITPKB, ODF2, EPS8, LRRC8C, IL13, ADAM29, NEK6, CHD4, ANKRD6, KLHL42, KANSL1L, CHL1, SMIM30, CTSD, PXDNL, MACC1, TAF1A, SMIM2, SIM1, COL23A1, SOX11, UBE2E1, DNM3, ITSN2, RNF103, STEAP4, CD101, KRT37, PLEKHA5, DRC11, CPVL, ERICH6, SORCS3, TRIM54, ZNF707, ALKBH3, SMAD9, KLC2, DEAF1, TIAM1, KRT39, GPA33, CLYBL, CCDC60, NEURL1, MACF1, DCST1, TXLNB, CABIN1, TNP1, FMO2, IGFN1, IDO1, IGFBP7, CCNT2, E2F3, GDAP1, SHANK2, HBS1L, TFAP2A, SAMSN1, ZCCHC8, CLDND1, NOS1AP, PDZD2, WDFY4, HEXIM1, GORAB, NDFIP2, CYP1B1, NR3C1, PLCG1, MYCBP2, SIX3, GRK5, BTNL2, SMUG1, IRX4, USP54, HSPA14, DNAAF19, ZNF692, FAM107A, PDC, CRISPLD1, NSMCE2, HOXB3, UBE2Q1, EEIG1, TRIM36, COL18A1, KCNIP4, RABGAP1L, TAX1BP1, RHOBTB1, STRBP, AHDC1, ADGRD1, PROX1, SCTR, SERTAD2, KLHL38, NDUFV3, ZW10, LIMCH1, GUCY2C, SRGAP1, MYB, CELF3, MAL, TIMM23B, GCLC, DLG2, MTMR3, B3GALT1, KCND3, SPMIP3, VPS37B, ADAMTSL4, CHRM3, MPDZ, AK9, PPIC, BRWD1, HOXD8, LHX8, MCTS1, RASA3, ANKRD42, SLC7A4, ERC2, EAF1, MORN1, ZFP69, KCNJ16, BSN, CCDC146, PTGFR, SLC1A3, CDYL, BZW1, ZNF652, CLDN14, SLC25A43, ABCD1, STAR, SLC37A1, CHRNB2, GRAMD2B, KPNA3, TNFSF18, SLAMF9, SNX9, FAT3, RAB38, ENPEP, HS1BP3, CDH23, NCKIPSD, DYRK3, SSTR4, CRYGN, KNG1, DIAPH1, XIRP2, MRPL43, OVOL1, TCEA2, HOXC5, TEX36, GAL3ST2, PCCA, PSMD6, SERPINH1, SP140, ANP32B, HIGD1A, PHEX, HECA, SOX5, RNF207, FRMD4A, FLNC, IQCF5, TUB, MCRIP2, DONSON, COX7A2L, GYPA, KRT13, ATF2, GSTCD, MGST1, MTPN, ARHGAP31, LRRTM3, TRIML1, MXI1, STK24, SEC61G, TMEM123, HM13, NOL4L, SCRN1, MAGEA8, TRAF3IP2, IGFBP5, SRI, STAT5B, KCNAB1, PPP1R14B, BNIP3L, DNTT, KIAA1191, CTNNA3, SIGLEC10, ATL3, PALLD, GABRA3, FSTL4, CCT8, OCLN, PLBD1, LMNTD2, SCIN, CFAP184, BMPR1B, SLC30A8, RSPH1, CUL5, TANK, ABCA9, EZR, ZER1, FBXO16, ELF3, MAPRE3, NEUROG2, SUV39H1, BLCAP, MPPED2, NDUFB6, SEPTIN10, JARID2, AMOTL1, SEC16B, BDNF, SOX9, DHRSX, PHACTR2, PANK1, ARHGEF25, KCNA6, CHFR, EXO5, NPAS2, ACR, PEX1, RUNX1, MAVS, FRMPD3, LDHB, LSAMP, UPP2, CNTN4, GRID2, TMEM144, RASGRF2, KCNB2, LIPA, SPATA17, DPP10, NDUFA6, AGAP1, FRAT2, PCMTD1, INTS12, LRRC32, ANKRD44, MYCBP, QTMAN, PNPLA2, NUCB1, SPEG, TENM2, GPRC5D, MYO3B, DSCAM, ABR, PGM5, RPL30, PFKFB3, TTC22, FGGY, MED15, FOCAD, SNX30, NIPAL4, MSLN, IQGAP2, STEAP1B, KLHL5, CPOX, TRDN, NMNAT3, KIF13B, PLPPR5, DPP6, BEND7, ITK, CRNN, OLIG2, CALHM1, CRAMP1, ENHO, DNAH8, ZFP64, SHC3, C5orf46, BCAS1, PDGFRB, CCDC183, GK, KMT2C, OVCH2, ALK, CALHM2, CRACR2B, CCDC25, CCN2, GJA9, CACNB4, ABLIM2, DDC, MLEC, SLC23A1, SLC16A12, OGFRL1, FAM135A, HEBP1, PPFIBP1, GABRA6, BMP7, ACACB, WASF3, FHAD1, DSE, CHKB, GALNT18, POU5F1B, ERC1, PLCE1, MAP6, PACRG, GPM6A, TMEM108, SLIT3, TMEM139, TMEM209, GRPEL2, MYO1H, LRRN2, NCK1, CLVS1, CCDC93, CFAP91, ADRM1, NCK2, CRYM, CSMD1, PARP2, RP1, SASH3, USH2A, VTI1A, STX8, TMEM154, ZBTB46, DLG5, ARHGAP19, SGPL1, HAS2, HOXA1, BNC2, CDC42EP3, TOX, PCDH9, CAVIN2, SBSPON, SLC1A2, TYRP1, MUC12, PIP5K1B, PAPPA, HOXB6, GINS4, TRIM66, CTTNBP2, PSMD14, COLEC11, MECOM, KDM2B, ART4, CFTR, MEIS1, CACNA2D3, TIMCC, RBP2, SPCS3, FANCC, FAM163A, LPIN1, NFIA, ZGRF1, GRM3, EYS, IRAK3, ARHGEF9, ADAMTS17, ADIPOQ, ADO, CYP2D6, BCL2L11, WNT5A, DNMT3L, DSCAML1, MMP9, KANK1, ZBED3, RNPEP, AMER3, ZNF638, EPC1, RBPMS, MCF2L, SGCB, CAMK4, ENTPD2, CADM1, AEN, SLC35A3, RMDN2, GALNT7, SHLD2, MRE11, PELP1, DLX6, SLC20A2, SLC2A9, MYLK, PDE7B, GAP43, SSR1, HOXC9, HSPA5, FABP5, TTC29, MST1R, MTFR1L, TSPAN9, MCM3AP, STX3, ZEB2, KCNE2, SCG5, NDNF, TAB1, LPGAT1, F11, FTCD, PCGF3, SRRM4, FOLR1, EHBP1, SON, CD248, KDM4C, MAGI1, TMOD1, TFPI2, C1QTNF6, ZNF630, STX17, MYOM2, DTNB, SASH1, FUCA2, GASK1B, PRSS23, HOXC6, SOS1, PI16, SMIM15, TMEM132A, ADARB2, UMAD1, CASP7, EGFLAM, DTD1, DENND2B, TOPORS, S100A6, TACR3, MEDAG, AGK, LSM1, TAB2, FLNB, PRR4, NEGR1, SHPRH, DKK2, MFAP2, INTS6L, TNNI3K, CLSTN2, DEPDC1, LLPH, IL2RA, ARL8B, CDH18, XKR8, GTF3C2, UVRAG, PEBP4, ARMC12, FAM149B1, PMP2, ZNF133, OFD1, PAG1, SPAG16, FAM171A1, ZNRF1, ARHGEF15, SLC25A39, SYN3, MSRB3, KCNG1, PRDM6, PRUNE2, ALDH1L1, ETNK1, HOXB5, ELMO1, CACNA2D4, UFC1, HECW1, LAMA4, ERICH3, PCDH15, LRP2BP, ILK, KCTD16, PIP4P2, B3GALT5, CHRNB3, RABL6, PHF21B, MAMDC2, CYRIB, ZNF248, PLCL1, SACK1C, ANXA7, BCL2L1, KLHL3, CD151, RYK, TMED7-TICAM2, PTPRN2, TMEM233, L3MBTL2, ST8SIA6, ZNF341, ACSL5, C8orf48, TGFB2, ZNF77, ARIH2, ZMYM2, RAB11FIP2, PPEF1, NCBP2, TMEM44, TCEAL3, TRPS1, NR3C2, CFAP77, PIGO, HUNK, ZNF385D, TRIM31, PIK3C2B, MAP3K5, CLTC, FAP, BRINP3, FETUB, TP73, ALOX5, IER5L, OSTM1, TENT5C, NEK11, FXYD2, PLS1, KIAA1217, ZBTB38, PHKA1, PLEKHA6, ARHGAP15, EIF6, TNR, MTRF1L, ZDHHC4, ATP13A2, PCYT1B, KHDRBS3, EGFR, CLEC2D, CLN8, ZCCHC24, MUCL3, RSF1, CDK14, CYP17A1, LCNL1, ZSCAN2, LRRC7, NAB1, ELP4, C10orf67, SEPTIN5, TSHZ2, RREB1, TADA2B, KIAA1549L, TPP1, ZFAT, FAM107B, PGAP4, ZNF217, DIP2A, NUP214, DPYSL5, TLX1, CD58, DCDC2C, ST8SIA1, CSGALNACT1, CD72, PTPN14, FIBCD1, PANK2, DGKB, NOTCH1, TASOR2, PKD2L2, PEX5, EIF2B5, KCNMA1, CFLAR, PGCKA1, NAGK, A1CF, SLC9A9, TIFAB, FAM153A, TMEFF2, PRKCE, NAALADL2, ACTA2, DHX57, CPT2, NKX2-4, RGS1, COBLL1, FHL2, ACAP2, ADAMTS5, DHCR7, TTC34, MAP3K1, SUPT3H, PRDM15, RALGPS1, CAMK2G, HSPB8, APOA1, PATZ1, TTLL1, ADGRF5, SLC35F3, ID2, WRN, CALM2, VCAN, NRG3, DUSP19, IGSF21, PIK3IP1, EOLA1, SOX6, AMMECR1, USP46, TAL1, CYP2U1, HRG, RGP1, HOATZ, ITGB1, LAP3, GALNT11, CD83, IL20RB, UPB1, SORBS2, GABRG3, FGF1, MED8, P4HA2, EPB41L5, MMADHC, TSLP, SLCO4A1, AGBL5, KRT23, IQCF1, ZNF286A, TMEM229A, C12orf60, SLC9C2, KCNMB1, UBE2E3, SMAD1, PREX2, RIMKLB, L3MBTL3, MACROD2, RSPH10B2, KRABD1, GOPC, PTPN22, DLGAP4, KIF1C, NR6A1, TENT5A, LMNTD1, DNAJB13, MAPK15, CAMTA1, KCNJ6, PLEKHG1, MFAP3L, IDO2, UBE2E2, MAGI2, FAM151B, RAB3C, ADA2, TOP1, RGS3, ADAM7, ATXN1, TTC3, MAD2L1, PXYLP1, NPY2R, DAOA, NRXN2, FIRRM, SLTM, MAGEA4, ETNK2, CSTPP1, TBC1D26, KCNV1, SLC22A2, RALY, GYPB, XXYLT1, NAV2, PTN, WARS2, ADAM19, HSD17B3, CFAP44, RHOA, MRPL23, TACC1, ARID4B, WWTR1, LYST, TBX18, HOXB13, CDH2, FAF1, LMX1A, MYOCD, EML6, LSG1, TATDN2, PARM1, SLC25A30, CHST1, STX18, CNTFR, VEGFC, ISM1, ARHGEF3, CACNG2, GLS, TRIM37, CTNNA2, IWS1, GINM1, SNTB1, SLC13A4, SACK1A, ARAP1, PTPRD, VGLL4, COLEC10, ANO3, CACFD1, THSD7A, DDIT4L, SLC4A9, BET1, TMEM82, FDPS, RPL38, HTR4, KDM4A, LAMP5, IL6, ZIC4, RERE, PINX1, PDE4B, PGM2L1, XKR4, UBXN7, PCBP3, AADAC, PLCB1, LMO3, CROCC2, STPG2, BACE2, WNT2, PTPN5, RDH10, CCR5, SUN2, ITGBL1, ZNF277, KCNE3, NAV1, GSE1, ZNF483, FGF14, C1orf21, NFIL3, TICAM2, OXR1, DTD2, PDPR, IQCC, NQO2, SNCAIP, HIVEP1, PHOX2B, GRM8, HOXC11, PRICKLE2, RGS5, NRG2, PITPNA, RNF185, ECE1, FAM53B, EIPR1, TANC2, CENPV, UST, LRRC59, DGAT2, KCNQ2, DGKH, NMNAT1, IGSF22, FBXL7, GSTK1, IL1RAPL1, HCAR2, PSPC1, GDNF, EVX1, TENM4, AAMDC, SGCD, RAI14, DARS1, SKA2, TULP4, MICAL3, RAB40A, ADGRL2, OOEP, MSH2, SORBS3, RIPOR3, POLR2F, PPM1A, EXOSC10, FGF12, PEX5L, SEMA5A, PI15, KIAA2012, GNGT1, SMARCAL1, SLC6A12, MIER3, NELL1, MTO1, UBXN10, LNX1, ZCCHC17, ANKRD45, CCDC71L, CHRM1, RNF32, MON1A, USP30, FGFR1, SPICE1, RUSC1, PLD5, PRELID2, SYT15, LETM2, SPTBN1, GRHL3, ZNFX1, PLAC8L1, RPL31, LOXL4, DAAM2, FABP12, FARP1, FUT4, FAM170B, CCDC86, SLC25A25, STOX2, ATP13A5, CACNA1S, DLGAP2, SUGCT, MYCL, NSD3, PTPRK, GHRL, TINAG, DISP1, GRHL2, RASA2, TM4SF1, PPFIA1, SMARCA5, CFAP61, CDH4, SLC1A7, SENP5, TCERG1L, GJC3, FLRT1, HLCS, PUS1, DPH6, HKDC1, PCDH7, TUBGCP2, SEMA4G, PPP1R35, UFM1, RBM38, CYFIP2, EMCN, GAS6, NDUFS4, SYNPO, BAALC, TEX261, WASHC5, TJP2, CELF2, ADI1, COMMD10, BCL7A, RUVBL1, MRGPRF, SYNPR, PATL1, GLCCI1, NRSN2, THRB, GATAD1, TRAPPC12, SMPDL3B, STEAP3, MYADM, EIF2AK3, HTR2A, CFAP410, FAM221A, ACADL, CDK6, SIK3, CLIP1, ZBTB21, ADGRL3, H1-10, JAZF1, TMEM74, FER1L6, DPYD, SRGAP3, DNMBP, MMP16, OSBP, PNISR, MMEL1, RNF175, ADCY8, STAM, HNF4A, SZT2, DIP2C, PHKA2, LHX4, HEYL, NCF4, CLEC2B, KLF7, OSTN, TRPC7, VCL, ARHGEF38, ENO1, ZFHX4, GPR19, NREP, TRIM7, MRGPRE, ITPRIP, SLC41A3, TSPAN4, MYO16, HDHD5, MAP9, EPB41, TNRC18, ASB6, MRPS9, LAMA5, PDK2, SCUBE1, RHOQ, OR5H1, WIPF1, TMEM132D, LRMDA, ERRFI1, RSBN1, ADAP2, PRKAB1, ATOX1, DOCK8, TLCD4, UGGT2, AFF3, MDN1, TTC36, MYOZ3, SPAG9, XPC, HCAR1, PELO, DDX6, EIF1AX, MAST4, PPP1R9A, KCNIP2, EPHA2, TBX5, LURAP1L, SCHIP1, FABP6, MANEAL, FMO1, TPO, LSS, RERG, MFAP5, KBTBD11, ETV7, ING5, SELENON, SNF8, SHROOM3, FAM20C, NXT1, HOXD3, MYADML2, GPR61, C1orf50, DIAPH3, CDKAL1, GRM5, HDAC11, NADK2, PXN, DNAJB8, NEIL3, ITGB2, TFAP2E, NTSR1, VPS26C, BAG3, ITPR1, GML, PARP1, ZNF679, UBE4A, ZFAND2A, PITX1, ADAMTS19, DAP3, GARNL3, API5, SPRED2, PDSS1, ACOXL, MRAP, NEBL, SLC6A17, TBC1D14, SPRY4, MATN1, TTYH1, ALG10, ALG14, TSPEAR, CA2, SSPN, ITGA6, MGMT, ICA1, INPP4B, VPS18, GPR55, DBH, UQCRB, DLEU7, PRR5L, MAS1, KIRREL3, GRM7, IGF2BP1, SCN3A, MED4, PDE11A, EYA1, ST6GAL2, PRKAR2B, BTBD9, FBXO36, PNOC, PDE2A, WDR91, EIF4G2, IDS, HYI, LYRM2, SLIT1, PHC2, GAD1, ROPN1L, LAMA2, DHDDS, ASIC4, EYA3, NDST1, HEXIM2, FEZF1, SNTG1, PAIP2, ALMS1, PAPPA2, GSN, CLRN1, UPK1A, PLCH1, LMO7, ERCC8, PITRM1, KCNH7, SLC39A12, MICOS10, CRB1, IQUB, MCM9, HPD, VAV3, CALHM6, NGF, CFAP20DC, BMAL2, ZNF57, SLC30A5, HSPA12A, DERL1, CRPPA, SLC24A3, CHRM2, SERINC5, MSTO1, CD44, MYO1B, MYO18B, ATP13A4, ELOA, SYT13, CHMP3, LRRC8B, ROBO4, FBLN1, ZNRF3, EIF4E2, FOXP1, CHODL, RWDD3, NECTIN4, NPNT, CAV2, TMBIM4, HOXD9, EYA2, MX1, SLC26A4, TEX12, CPXM2, PDE4DIP, ZFX, DENND3, TTC7A, KCNMB2, AKNAD1, POU6F2, MCTP1, MNX1, LZTS1, ZBBX, KCNQ5, HOXA11, NUMA1, THEM5, FRMD3, NINJ2, PTPN1, SLC12A5, SEMA3F, CA3, IL2RB, TINAGL1, ADSS2, NICN1, LGR4, SOX12, UNC5B, RBM5, FIP1L1, NARS2, DRD2, LMLN, CHLSN, PRDM8, BCAN, PVALB, DGUOK, ST7, MTUS1, TMEM212, SGSM3, TMEM72, PPARGC1A, SLC16A10, ERVW-1, OPCML, DACT2, ARHGAP26, NGFR, SGMS2, CLEC12A, SP2, SNTG2, GALNT8, C2CD4D, KCNH1, TMEM26, MELTF, ALPP, PHB1, ALG9, CD36, NDUFAF6, HSF1, ATXN3L, KCNJ8, ZBTB20, PPP1R3B, JAKMIP3, PABPC5, SLIT2, SLC39A13, DCHS1, MLIP, CLPB, EYA4, FBH1, ECI2, LAMTOR5, PRRX2, MACROD1, KLRK1, VWC2L, CUL9, DYNC1LI2, FMNL1, PDE3A, ITCH, GFI1B, IMMP2L, RNF4, PRKG1, SPDYE1, TMCC2, CACNA1C, NCKAP5, BCL6, BZW2, ST18, ACVR2A, GFOD1, CARS1, AHI1, SRSF11, NCBP1, KIF26B, VPS13B, SGCA, ETV5, SP110, LMTK1, KIRREL1, PDZRN3, ENO4, SCARA5, ACAT1, TMPRSS6, BACH2, PTPRT, SOBP, PICK1, SH3BP1, MEF2C, ERICH1, TET2, ARHGEF7, ADAM17, NFIB, RBM47, PTEN, MTOR, RTN4RL1, ANO10, AKAP11, NSG2, ACMSD, SMG6, ZMYM4, APBB2, FGL1, BTG1, THBS4, CEP85, CABP1, MGAT3, SFTPA1, MTURN, ACTBL2, ABCC9, FOXD3, MKX, PELI3, CACNA1G, SEZ6L, CCDC181, ALLC, RASSF8, LDB2, EFCAB13, UVSSA, PPP2R2B, KLHL27, LYPD1, NVL, FAM184A, DAB1, RPLP0, KIF5C, RCN1, ARHGAP29, FAM86B1, SDK1, STAMBPL1, TMEM18, RNF11, FLI1, PIK3R3, BRD3, SPAG6, CNBD1, DOCK1, NUP35, PDE4D, CNST, POMGNT2, SH3GLB1, SV2C, ERCC6, MYT1L, RASGRP3, SLC18A2, MED14, PRDM16, IFT74, CNTNAP2, PAQR7, SEPTIN2, HSD17B12, PRKAR1B, SLC6A13, HDAC9, SBF2, DCAF12, NKAIN2, CLCA4, SNED1, DGCR2, ANKRD65, MBNL2, EDRF1, TMF1, AASDHPPT, TBC1D9, SLC9A3, CTNNA1, RNF216, GPC6, ASB15, KCNIP1, CCL19, WDR36, ACSL6, SYNJ2, HORMAD2, COL16A1, LRATD2, ATP11A, SCGB1A1, RASSF3, BCAR3, CCDC54, TEX26, ZSWIM8, SNRK, PRDM11, VPS28, PDE9A, PTPRN, RAD50, CARD11, PIWIL4, TMEM109, SMYD3, NHSL1, NR4A3, HMGCR, GLUD1, ACSL3, CERS2, NRG1, LEPR, PHACTR3, SGO1, ELAVL4, DNAJC9, ULK4, BFSP2, EGFL7, ATP2B2, RNF215, PKP4, GRID1, BANK1, VSTM2A, NTM, TSKU, KLHL1, DUSP1, REP15, PTGDS, PXT1, DST, TGFBRAP1, AGBL4, OLIG1, RIMS4, GPC5, ANK2, HERPUD2, FSTL5, SMARCD3, GALNT2, SLC35G2, C21orf91, KMT2A, PDE6B, ST3GAL3, AKR1C2, SLCO5A1, PPP2R5A, IL18RAP, LPP, CLEC12B, LZIC, ACBD3, SPNS2, STARD13, NDUFA9, OCA2, MYL9, RNF144A, TIRAP, CDH12, KSR2, PCYOX1L, BAZ2B, SPIN4, KCND2, CCDC28B, ERMAP, ATP2C1, TMED7, TRIM17, BACH1, LRFN2, FCRL3, IQSEC3, ADK, MAPK10, PARP11, SUCNR1, CLCN6, RBMS3, CCSAP, THADA, SYT2, ZNF775, ANKRD10, TTC17, RIMBP2, KAT6B, CBR1, SLC25A34, GCC2, AK8, UNC119B, TWIST1, HDAC3, ACKR2, RFX5, DPP3, TBR1, RHBDL2, AOPEP, VIM, SCFD2, EPB41L4A, RBP1, PLCXD2, IL17B, FBXO11, SGMS1, RPS6KA2, PLXNB3, A2ML1, HOXC10, DNPEP, SETD4, ARB2A, ZNF608, GRTP1, SVIP, MAPKAP1, PLB1, LRIF1, STX2, APP, OR5H14, GRM6, GAPVD1, PDX1, PTGR1, HNRNPK, PITPNM2, PLA2G4E, PAQR9, GRIK1, LARGE1, CDC42BPA, AADACL2, CADM3, SLC28A3, CCDC13, ZFY, MECR, PTPRE, RIC1, LHX2, LARS1, GLIS3, ENG, AKT3, B4GALT4, WWC2, ZDHHC20, TM4SF18, FCHSD2, EP300, CCN3, FKBP14, ZNF32, NLGN1, SACS, ARHGEF2, AZIN1, NUP107, DOCK4, CLDN11, TCF7L2, NAF1, FAR1, NUTM2E, CNIH3, CCND2, SMIM20, OR10J1, TCF7L1, NAPRT, SPSB4, PPP1R15B, LYNX1, DOCK2, FABP4, LRP8, MTTP, EFCAB6, RFESD, MIS18A, RNF145, P4HTM, HMHB1, CLSTN3, SNX31, TONSL, PLXNA4, BTBD3, NRP1, ASTN2, HSPA13, BICRAL, SNX10, PRKG2, SLC17A6, SEMA6A, ZNF22, HCAR3, RORA, GABRB3, COL21A1, STAG2, PRMT5, B4GALT1, OR2F1, CERS6, ITGA1, TES, ADORA1, NUP133, POMT1, TNPO1, CD48, MYOT, ENPP4, DPH5, ELP1, LRRK2, ERAP1, PPP3CB

Column: srep42775-s5.csv--Unnamed_1; srep42775-s5.csv--Unnamed_2
Caption: Supplementary Dataset 4
Genes (8): PPP2R5A, SAMSN1, LGR4, ZBED3, TNFSF18, LRRC8C, CDK6, ADGRD1
